Paper: PMC4911360
Gene lists read by software from the paper's tables and supplementary files (Rummagene). Names were converted to human gene symbols, whatever the organism studied; row order is not kept.

Column: fphys-07-00208.nxml--Genes
Caption: built in this case. A list of the genes selected is reported in Table **6**  List of genes selected by Adalnet in the breast dataset GSE7390BRCA1GYPBMYBL2ADH6GHRHRGUCY2CPPP2R1BSLC1A2SLC12A3LIPFTRIP13PPM1ECEP152PSPC1
Genes (14): ADH6, BRCA1, CEP152, GHRHR, GUCY2C, GYPB, LIPF, MYBL2, PPM1E, PPP2R1B, PSPC1, SLC12A3, SLC1A2, TRIP13
